Paper: PMC11949964
Source: Rummagene, which extracts columns of genes from supplementary tables. Genes are given as human symbols even where the study used another organism, and not in the table's order.

Column: fcvm-12-1454647.nxml-Table_4-Gene; Datasheet6.xlsx-HUB1-comparison
Genes (15): INS, F2, ASS1, APOB, AVP, TNNI2, INSR, EGFR, SERPINE1, F10, TNNC1, CACNA2D1, ICAM1, CAV1, IGF1

Column: Datasheet4.xlsx-Sheng_Jiang_Targets-Gene
Genes (39): ADRA1A, PGR, CASP3, GABRA5, CALM3, CHRNA2, SLC6A4, GABRA3, GABRA2, BCL2, MAP2, ADRB2, HTR2A, CHRM1, CHRM3, PIK3CG, OPRM1, CASP8, CHRNA7, CHRM2, JUN, NCOA2, PRKCA, CASP9, PTGS1, KCNH2, F10, BAX, TGFB1, PON1, ESR1, PRKACA, ADRA1B, PDE3A, CHRM4, GABRA1, DRD1, SCN5A, PTGS2

Column: Datasheet4.xlsx-Gui_Zhi_Targets-Gene
Genes (49): GABRA3, BAX, CHRNA2, AKR1B1, ADRA1A, CASP9, MTTP, CHRM4, CALM3, NR3C2, DGAT2, RXRA, SLC6A4, JUN, PDE3A, PTGS2, CHRNA7, ESR1, CASP8, CHRM1, PON1, ICAM1, BCL2, SCN5A, RELA, CHRM3, NCOA2, PTGS1, OPRM1, CASP3, GABRA5, KCNH2, MAP2, ADRB2, ADRA1B, HAS2, GABRA2, DRD1, TGFB1, CHRM2, APOB, PIK3CG, PRKACA, PRKCA, CAT, LACTB, GABRA1, PGR, HTR2A

Column: Datasheet4.xlsx-Ren_Shen_Targets-Gene
Genes (152): HMGCR, ABAT, CTSD, TDRD7, SLC6A4, ADRA2A, SLC6A3, PLA2G4A, NCOA1, ABCC2, CHRM5, RELA, DRD1, ADH1C, PRSS1, STAT1, ABCC1, AKR1C3, GOT1, NFATC1, AHR, SELE, PDE3A, AR, CACNA1S, AKR1B1, PDE4B, PLB1, CAT, CD40LG, SCN5A, PGR, E2F1, ADIPOQ, ALOX5, IGFBP3, GABRA2, BAD, SLC2A4, RASA1, CHRM2, GABRA3, F2, XDH, TOP2A, JUN, CYP3A4, NOS2, PCOLCE, MAPK8, MTOR, ACP3, MAOA, IGF2, HMOX1, TNF, BAX, PON1, AKR1C1, FOSL2, CHRM4, ADRA1A, NR3C1, PSMG1, RXRG, AHSA1, NR1I3, CHRM1, APOB, HAS2, CYP1A1, DIO1, GSTM1, E2F2, MMP1, F7, ADRA1B, PIK3CG, OPRD1, KDR, NOS3, MAP2K4, MAPK10, ACHE, LDLR, IL1B, BCL2, MAOB, CTRB1, NCOA2, GSTM2, HTR3A, ADRB2, GSR, PTGS2, INSR, PRKACA, CYP19A1, PTPN1, ADRA1D, CASP9, KCNH2, GABRA1, PPARG, CASP1, NKX3-1, NPEPPS, CYP1A2, IRF1, HK2, FOSL1, NR3C2, ERBB3, MAPK3, PPP3CA, CYP1B1, SOAT2, F10, KCNMA1, ALOX12, SOAT1, IKBKB, EGLN1, CALM3, ADRB1, MAP2, LTA4H, UGT1A1, GSTP1, RXRA, PTGS1, SLC6A2, NFKBIA, IFNG, NR1I2, CHRNA7, VCAM1, HTR2A, SREBF1, FASN, PLAU, OPRM1, DPP4, SLPI, APOD, ICAM1, AKT1, CHRM3, ADCYAP1, PSMD3, NOX5, CASP3

Column: Datasheet4.xlsx-Ma_Ren_Targets-Gene
Genes (110): RXRG, CD40LG, DPP4, NFKBIA, IL10, IFNG, CHRNA7, BIRC5, HERC5, VEGFA, PTGS1, MAOB, PRKACA, PRSS1, NCOA1, CASP7, KCNK10, PTGES, PLA2G4A, PGR, NUF2, C1R, AR, CHRM1, KCNK2, GSTP1, ABCA1, PLAU, NOS3, BCL2L1, HTR2A, GABRA1, PIK3CG, ALOX5, PTEN, XIAP, RELA, AKR1B1, ABCC4, ALDH3A1, TOP2A, CASP9, ERBB2, AKT1, PTGS2, CASP3, GLB1, MET, G6PD, PCNA, TRPV1, MMP1, ADRA1B, CHRM2, CTRB1, NR3C2, IL2, MAPK1, PDE3A, ICAM1, ADCY2, MAOA, CDKN1A, ADRB2, MMP2, UCP2, IL6, INSR, TNFRSF1B, IL4, MDM2, CDK4, PRKCB, HMOX1, ABCG1, ADRA1A, SELP, TYR, CALM3, EGF, PTGES2, CHRM3, NCOA2, SCN5A, ADH1C, RB1, PPARG, RXRA, JUN, EGFR, PECAM1, TOP1, SLC2A4, TP53, ADRA2A, MMP9, CCNB1, GABRA3, LTA4H, CCND1, MCL1, CETP, COL1A2, SLC6A3, XDH, SLC6A2, TNF, ADRB1, ALDH2, TNFRSF1A

Column: Datasheet4.xlsx-Da_Zao_Targets-Gene
Genes (202): F7, HSF1, PIK3CG, HIF1A, IL1B, CASP8, RB1, OPRD1, ACHE, CASP7, RUNX1T1, HTR2A, PON1, RUNX2, DRD2, CCL2, ODC1, JUN, CXCL2, ADRA2A, CD40LG, CHRM2, THBD, BCL2L1, DCAF5, CTRB1, CYP1A2, CDKN1A, MMP10, CYP1A1, TGFB1, MPO, CHRM3, SLC6A3, ICAM1, CACNA1S, PRKCA, ERBB3, ADRB1, IL6, PRKCB, MAOB, BAX, ESR1, CYP2B6, DUOX2, PPARA, ADRA1D, ELK1, EIF6, ADRA2B, RXRA, NCOA2, SLC2A4, SLC6A2, HAS2, CHRNA2, HERC5, CXCL8, NR1I2, EGFR, VCAM1, ALB, F10, ACP3, CAT, GSTP1, FASN, HTR2C, DRD5, CHRM1, PTGER3, COL1A1, EGF, IL1A, DPP4, ADH1C, SOD1, PLAT, PPARG, CCND1, CA2, KCNH2, GSTM2, SPP1, GABRA5, RASSF1, TOP2A, PDE4B, CHEK2, HK2, COL3A1, ERBB2, MAOA, NOS3, IGFBP3, DRD4, NR1I3, PARP1, DIO1, CHUK, NFE2L2, GABRA3, ACACA, PCOLCE, ADRA2C, VEGFA, ADRA1A, CHRM4, PGR, NCOA1, PSMD3, F3, PTGS1, POR, GABRA2, CYP1B1, CXCL10, NQO1, E2F1, CDC37, LACTB, INSR, IL10, RASA1, ADRB2, MAPK1, MMP2, CTNNB1, CCNB1, HMOX1, CAV1, PDE3A, KDR, NFKBIA, BIRC5, DRD1, GJA1, NKX3-1, CALM3, MGAM, SELE, SLC6A4, NR3C2, PLAU, CXCL11, ABCG2, TOP1, CHRNA7, CTSD, AR, OPRM1, SERPINE1, MAP2, HSPA5, TNF, RELA, KLF7, CHRM5, PTEN, SCN5A, HTR3A, LTA4H, CASP3, RAF1, GSTM1, BCL2, MYC, MMP9, PRKACA, TP53, ALOX5, NCF1, PPARD, F2, FOS, MMP1, NPEPPS, IFNG, AHR, IL2, CYP3A4, AHSA1, IGF2, CRP, PTGS2, GABRA1, IRF1, PRSS1, STAT1, CDKN2A, AKR1B1, HSPB1, AKT1, PDE10A, ADRA1B, XDH, CASP9, NOS2, E2F2, MMP3, CLDN4

Column: Datasheet4.xlsx-Sheng_Di_Targets-Gene
Genes (215): GLUL, CDK5R2, CHRNA3, ADRA2A, NR3C1, PDE5A, KCNB1, SORCS3, F12, SLC25A15, ABCC2, OAZ2, PHOX2B, VARS1, RERE, GLRB, KCNA1, SLC22A5, AARS1, PHYKPL, RIPK1, LCMT1, NFS1, GLDC, ESR1, HMGCR, COMT, CAD, GSS, SLC1A5, NLGN3, ADSS2, ITGAL, ASPA, CYP11A1, ASNS, GOT1, SPX, CACNA1B, GPT2, CRAT, ADSS1, TBR1, DRD1, TNNC1, SLC22A4, HDAC2, DRD4, SLC7A1, TARS2, GCSH, KYNU, AR, SLC25A2, GRIN3B, RYR3, GRK2, ADA, MAD2L2, KDM6B, AARS2, GRIN2B, CPT2, EPCAM, HAP1, ARCN1, BCAT2, VDAC1, DARS1, RNASE1, CETN2, PRSS12, KLKB1, FASLG, CACNA2D2, PAICS, KHDRBS1, GCAT, PLAT, THNSL1, ACY1, NARS2, GNMT, GRIN1, INS, ATP2A1, DLL1, EDN1, CES1, ACY3, PGR, IARS1, SLC1A1, EPHX2, SHANK3, LRRK2, COLQ, CROT, SLC25A13, SLC7A2, ANK3, CHRNB2, VDAC3, OAZ3, SLC6A5, GPT, CKB, DRD2, ALAS2, SLC44A4, GLRA3, FURIN, ADORA1, SLC1A4, FBP1, GRIN2C, AGXT2, PIPOX, GLYAT, UTS2R, OAZ1, DRD3, DNM3, ADCY3, PLG, PRKCA, STAR, LCMT2, ACADSB, ASPH, GLRA1, PRKCD, NCBP2, ABAT, CETN1, ATP1A2, SLC6A9, TH, CPT1A, SLC18A3, GRM7, ACHE, PCSK6, GLYATL1, CEND1, ARPIN, ARG2, BAAT, DGKI, SLC7A3, ITGB2, CRP, GOT2, ARG1, SLC7A4, UROD, LARS2, PPAT, PIK3CG, GRIN3A, ANXA1, GHRL, VDR, LYZ, RGCC, PCCB, SLC25A20, GABBR1, F11, CACNA2D1, ASCL1, SLC38A3, VDAC2, ASRGL1, XDH, GATM, LARS1, AVPR2, TARS1, CDK5R1, POLA1, SLC7A8, NARS1, AGXT, GPR18, SHMT2, ADORA2A, ASS1, GLYATL2, OTC, DARS2, CRH, MPO, CDH8, CACNA1A, TACR2, GRIN2A, SLC36A1, CTPS1, KARS1, SLC25A12, SLC25A29, ALAS1, SLC32A1, BCAT1, PTEN, OAT, UTS2, IARS2, GRIN2D, PRKN, SHMT1, FOS, GLRA2, ATP13A2

Column: Datasheet4.xlsx-Mai_Dong_Targets-Gene
Genes (243): CNTNAP4, DPYD, CACNA1D, ALDH2, KCNA1, MMACHC, OCA2, POLE, GPR55, DGKA, KDM3A, NRXN1, GAMT, POR, SCN5A, RDH5, KDM1A, ADH1B, RNASE4, IMPDH2, MTNR1A, OPRK1, TCN1, CNR2, NRXN3, RETSAT, DAB2IP, KCNIP2, STX1A, APOH, PRKDC, RYR3, CAV3, KCNA2, KCNA10, KCNB1, GCDH, RDH14, ADORA2A, ADH4, KCNE5, AMN, IL4I1, CETP, NKX2-1, XDH, HTR2C, DHRS3, TYR, TACR2, SORCS3, TERT, DNMT3B, IL1B, TRDMT1, LRRC4B, ACY3, CRYZ, RBP1, KCNC1, PPARD, APRT, GPX7, FDXR, GJA5, VKORC1, DGKI, GATM, DARS1, SEC14L4, FCER1A, GPR143, PAX7, ENPP1, AK9, MC4R, MTR, AK5, KCNA7, ANK3, FAS, CYP2E1, ESR1, SCGB1A1, RAPGEF2, KCNA6, CTCF, GUCY1B1, POLB, NPPA, POLG, ERO1B, ALDH3B2, KCNA4, ALDH3B1, PPP2CB, RNF207, PPP2CA, ZPR1, FADD, NLGN1, PGR, TPO, IMPDH1, POLA1, GRIN2A, FCER1G, ADORA3, LEP, ADH1C, IYD, LRAT, DAO, C3, KCND3, KCNK4, RDH13, NUDT12, ASPA, RNASE8, NQO1, ADH7, MTRR, AIFM1, PRKAB1, KCNQ1, CUBN, MIP, PRKCB, SPARC, MAOA, CYB5R3, SOX15, PAXBP1, CNR1, GSR, PNP, CRLF1, DLG4, RDH11, ALDH1A1, KCNB2, UHRF1, SEC14L2, UHRF2, CYB5R1, ADH1A, NOS1, RBP3, POLD1, RDH12, KCNA5, DRD2, MAGI2, ATP1A1, CD36, ACOX1, DNMT1, DNMT3A, GLRA3, KCNC3, RNASE2, OXT, SOAT2, MMAA, ADK, APOE, MAOB, MMAB, TCF3, ACADS, RNASE1, BRCA1, GFER, CHRNB2, AQP8, ZP3, MGMT, USP7, GUK1, ADORA1, DAGLA, MMUT, IGF1, OXTR, DHRS4, ACADM, MTNR1B, SNTG2, ENPP3, EDN1, NT5C2, NQO2, DLD, KCND1, TYMS, AKT1, CCR7, NFIB, KCNA3, KCND2, NRXN2, ALDH1A3, MGLL, SEC14L3, RLBP1, NR1I2, NR3C2, GABRB3, ARX, TXNRD1, ALDH1A2, CYGB, ALOX5, SCN10A, ACY1, PAWR, PRKCA, ACAD8, RAB3A, RDH8, HELLS, SUMO1, ALDH1B1, SHANK3, KCNC2, MTTP, CAT, CYP11A1, ADORA2B, ANKH, SOAT1, TYRP1, IVD, DCT, LIG4, ABHD6, CYP17A1, SLC17A7, FBP1, AP3D1, PAX5, PLIN5

Column: Datasheet4.xlsx-E_Jiao_Targets-Gene
Genes (397): TAF7, ACY3, SLC1A2, DDO, TLR4, PRLR, PSAT1, FBP1, CTNS, GPT2, SLC1A4, PKD2, CTPS1, DAO, PRKCA, PYCR2, DUT, HTR2B, LARS2, GLRA2, AVPR1A, SLC7A9, AZIN2, SLC6A12, ATP13A2, CPS1, KMO, ASS1, NRXN1, PADI3, MCCC1, ASPG, SCARB1, ASRGL1, VDAC2, AZIN1, SLC6A1, RYR3, YARS2, SLC36A1, SLC19A2, TNNT3, SMPD4, DPYS, PRKN, ALAS1, SLC6A11, GPR18, NOS3, WNT7B, ASPH, STAR, SLC13A3, DTYMK, ASPA, NTSR1, SRR, CAT, SLC7A4, NIT2, RNASE2, GAD2, ALDH5A1, HRH4, SLC1A3, PLCB1, LGSN, SLC6A5, OSBPL8, ACY1, GAA, GRIN2A, THNSL2, FH, PAICS, SLC25A15, GOT2, ASNSD1, NAGS, EARS2, LARS1, OAZ1, APIP, EPRS1, TYW5, LYZ, SLC32A1, STAT5B, DARS1, AMDHD1, FAHD1, CTPS2, MYO5A, CYP11A1, GOT1L1, RNASE8, CERS1, AARSD1, PCMTD1, FXN, MOCS1, SLC7A2, CMPK1, SLC6A9, MOCS2, AQP9, SLC36A2, THNSL1, TK1, HRH1, ALDH9A1, GLYATL2, TFAP2B, SDS, CIAO3, ZP4, ADSS2, SLC22A6, NOS2, SLC25A13, TMLHE, BACE1, PSPH, GSTP1, ASL, LCMT1, SHMT2, ALAS2, AVP, ENOPH1, SLC19A3, ALDH18A1, SLC6A3, ANK3, AADAT, CRACR2A, GRIN2D, DDAH1, PADI6, VARS2, METAP2, ADSS1, TNNC1, EGLN1, MMUT, MOCS3, GLDC, PIPOX, GRIN2C, JUN, VARS1, ASNS, SLC28A3, TARS2, ALAD, HRH2, DHODH, PLAT, RARS1, PISD, CACNA2D2, NARS1, NFS1, SLC7A8, ACMSD, KYAT1, UROD, GRIN3A, AARS2, SMPD3, SLC1A6, ACAT1, ACADS, KLF9, AASS, SLC25A2, LRRK2, SLC38A7, ARV1, MYBPC3, LCN2, SLIT3, GRM7, APRT, SLC7A3, RNASE4, TBPL1, MTR, GRIN1, TNNT2, ADI1, PTDSS2, MOCOS, STIMATE, UMPS, GLYATL3, FARSB, GPT, IVD, GAMT, VDAC1, GCSH, AIMP1, GATM, FARSA, AARS1, ACACA, PCMTD2, GNMT, SDSL, ATP1A2, PHGDH, SLC26A6, SLC7A10, GLUL, ALDH4A1, CACNA1H, VDAC3, SLC7A11, PLG, CACNA1A, GPHN, ADORA1, HARS1, FAH, IARS1, KYAT3, BCAT1, ACADSB, SLC1A5, SLC25A12, HMGCL, PYCR1, KCNA1, SRD5A2, SLC6A13, PCK1, NUDT3, STIM1, NOS1, STIM2, MTNR1B, CMPK2, CAD, ATP8A2, EZR, PAOX, AUH, HRH3, AFMID, ARPIN, ISCU, HPRT1, PCMT1, SLC38A3, SLC28A1, SLC3A1, GART, GLS2, TNNI3K, BCAT2, BHMT2, SMOX, ICMT, IARS2, SOD2, HAAO, SLC25A5, PKLR, SLC7A1, PCCA, STAT5A, HMBS, ARG1, ACAT2, PADI1, DLST, LCMT2, LEP, MYLK2, MMAA, SLC11A1, TOMM40, CBS, ATIC, ADRB2, AGXT2, SCN5A, IL1B, GLRA3, MCCC2, TDO2, BAK1, KARS1, HADHA, BHMT, KDM6B, PADI4, GRM6, GHR, HDC, MTAP, TH, GLYATL1, RCAN3, PI4K2A, QPRT, TNNI3, MRI1, RNASE1, PCCB, FARS2, GRIN3B, DCPH1, HLCS, ADSL, TOMM40L, AMT, SLC36A3, MTRR, PYCR3, TYR, DHFR, BAAT, ZP3, ADRA1B, HOGA1, PPAT, TAT, SLC25A4, PER2, DPYSL2, SLC66A1, ABCC2, RAB8B, GSS, GCAT, HIF1A, PAH, CD101, DARS2, UROS, OAZ3, KYNU, PRODH, DGAT2, AKR1D1, GOT1, GLYAT, DGKG, CACNA2D1, PTDSS1, GLRA1, OAZ2, PFAS, GRIN2B, PLCG2, CACNA1B, DGKD, HIF1AN, TNNT1, GAD1, HCRT, OPLAH, SHMT1, HCN3, HTT, ABAT, MTOR, TRPM1, BBOX1, PHYKPL, ACOT8, NARS2, AGXT, ACADM, PADI2, OTC, GLS, ATP8A1, SLIT2, SLC7A7, AKR1B1, TYMS, NFKBIE, SLC1A1, HAL, TNNI2, ARG2, DDAH2, OAT, NT5M, HAP1, CDO1, MCEE, ACACB, GLRB

Column: Datasheet4.xlsx-All_ZGCD_Targets-A4
Genes (898): FAH, NR3C1, GLYATL2, FXN, TNNI2, GATM, RAB3A, TNNT1, ASPH, PRKCB, GAMT, DAO, DPP4, DNMT3B, KCNA6, ASL, PCNA, ALDH1B1, PLA2G4A, MOCS1, TOMM40, CCNB1, ATP13A2, HOGA1, PLAU, GLS2, RNASE2, HRH1, RNASE8, FCER1G, TYW5, MAPK3, GHR, STAT1, CAV3, THBD, ICMT, SRR, MAPK1, CAT, PKD2, TMLHE, ACADS, ATP1A2, GCDH, APIP, ALOX12, CRAT, CRLF1, F11, E2F1, CACNA1B, CXCL8, NCF1, CTRB1, PDE4B, KCNC1, POLB, CES1, HMOX1, KLF9, IMPDH2, PRKAB1, CNR2, CACNA1S, CACNA1D, BAD, NARS2, DARS2, COMT, LYZ, BAAT, ARCN1, CXCL10, SLC22A5, TNFRSF1A, KCND3, MMP10, HIF1A, VARS2, CA2, ADRA2B, GLRA1, MMAB, ADORA3, NKX3-1, SLC6A3, DGKD, SPP1, FBP1, LRAT, NUDT3, MDM2, ADORA2B, ABHD6, DUT, RB1, CHUK, ZPR1, LCMT2, LCMT1, ACADSB, PLIN5, RGCC, DNM3, SHMT2, ATP8A1, RYR3, DPYS, SLC25A2, ASS1, POLE, GLDC, AK5, COL1A1, NOS1, KDM3A, CMPK2, IVD, CTCF, F2, SLC1A1, ALDH18A1, PER2, SLC38A7, KCNB2, HARS1, ADRA1A, AGXT, CETN1, PRKCD, CALM3, KYAT1, SCARB1, ERO1B, CYB5R1, GPX7, COL1A2, PCMT1, BAX, PLB1, HTR3A, AKR1B1, GLB1, SLC25A15, AVPR2, ASRGL1, FH, PADI4, POLG, SLC6A1, OAZ3, ASPG, CDK4, PADI2, CDKN1A, TBPL1, IL2, HADHA, APOD, NRXN2, MCCC2, TNNI3K, ENPP1, SLC25A29, ICAM1, HTR2B, BCL2, ADRA2A, TGFB1, GPHN, GCSH, HTR2A, SLC44A4, DTYMK, DGAT2, KCNC3, RCAN3, NAGS, PRSS12, IARS2, OAT, ADRB1, CYP1B1, KCNK2, HLCS, CACNA2D2, TBR1, CUBN, F7, BCL2L1, DCAF5, VDAC1, ALOX5, ADRB2, SNTG2, HELLS, FADD, TRPV1, FAS, MAOA, TXNRD1, OTC, MAOB, SLC1A6, SLC6A11, EDN1, PON1, KCNA10, CPS1, VKORC1, SOD2, NFATC1, ABCA1, PPP2CA, RDH14, TCF3, SLC7A4, PPARD, GABRA3, OAZ2, ACP3, GRIN3A, PRLR, NFKBIA, TNNT3, ZP3, TCN1, OPRM1, LARS2, GSS, NUF2, PTGES2, ALDH1A2, MMACHC, CHRM5, SLC6A12, KCNA5, HRH4, RLBP1, COL3A1, BHMT2, MYBPC3, ALAS2, CACNA1H, MMAA, CETN2, STX1A, KCNQ1, ARPIN, ARV1, HRH2, GJA5, IL6, UROS, UCP2, STAR, SLC7A9, PIK3CG, RXRG, GABRA5, FURIN, CPT1A, FASLG, DRD4, NFS1, HSPA5, THNSL2, MMP1, CLDN4, NT5C2, FCER1A, TAT, MAPK8, RARS1, LRRC4B, TP53, FAHD1, MAP2K4, HMGCR, MCCC1, SLC6A9, CYP11A1, DPYSL2, SLC36A2, KCNB1, ERBB2, VDAC2, SLC36A1, CNR1, NIT2, ANXA1, ADORA1, SLC38A3, PRKDC, MTNR1B, IYD, RDH8, GOT1L1, PSMD3, NPPA, GSR, ADI1, SLC7A7, CACNA1A, UMPS, MTNR1A, ADIPOQ, NCOA2, DRD2, KCNK10, MYO5A, ATP8A2, CTPS2, TDO2, MCL1, MYLK2, ESR1, HCRT, ELK1, SMPD4, NFIB, SLC1A5, HAL, PKLR, EPCAM, MET, CASP3, IMPDH1, CDK5R1, IGFBP3, OCA2, GLYATL1, GRIN2B, PCCB, MOCS3, GAA, PCMTD2, ADCY3, SLC7A11, TAF7, CHRM3, RBP1, TARS1, PLCB1, TYRP1, DHFR, ALDH2, ZP4, RXRA, MMUT, SLC13A3, AHSA1, KHDRBS1, AFMID, PSMG1, MAD2L2, MTR, PLG, AMT, CYP1A2, CIAO3, CYP19A1, PRSS1, ALDH5A1, HDC, NOS3, PGR, GRIN2C, TNFRSF1B, STIMATE, DAGLA, CXCL2, TK1, NR3C2, ADSS2, AQP8, TLR4, AARS2, DHODH, WNT7B, PFAS, KYAT3, APOH, MAP2, DNMT3A, CASP9, SOAT2, DDAH2, METAP2, KCNA2, BAK1, ADRA1D, DRD1, TYMS, SLIT3, SCN10A, VCAM1, DGKA, PHYKPL, NOX5, ISCU, IL4, NTSR1, MTTP, DLG4, SLC28A1, FOS, PYCR2, GLRB, PDE10A, SLC32A1, AARS1, PYCR1, AK9, MGAM, KCNA1, SLC66A1, TERT, ABCC1, OPLAH, IRF1, TRPM1, RAB8B, C1R, JUN, HRH3, HDAC2, SLIT2, ABCC2, ACADM, SRD5A2, CRP, UGT1A1, DAB2IP, MMP3, ABCC4, HSPB1, PAOX, CRYZ, ITGB2, MOCS2, DHRS3, CHRM4, SLC25A13, POR, HIF1AN, ADCY2, CHRM1, PDE5A, AKR1D1, CRH, NLGN3, SLC7A3, AGXT2, DLST, SLC6A4, CDKN2A, SLC1A4, PPARG, NQO1, KARS1, CROT, PPP2CB, TNF, STAT5A, SLC26A6, MMP2, ACOX1, EGF, UHRF1, OSBPL8, PCK1, LTA4H, RASA1, KCND2, PTGS2, OPRD1, RDH5, PI4K2A, CTNNB1, HAP1, PLCG2, SLC7A8, ALDH1A3, AUH, CDC37, XIAP, PNP, KCNH2, NRXN1, PDE3A, PAH, THNSL1, GRK2, SLC3A1, TDRD7, CEND1, GLUL, ACOT8, GRIN3B, IL1A, LCN2, LEP, PAICS, ALB, GPR55, GRM7, IGF1, AZIN2, LGSN, PRKN, STIM2, SLC18A3, MMP9, HSF1, HERC5, CYP17A1, SLC1A3, ANKH, CASP1, BBOX1, AZIN1, DNMT1, NARS1, AKR1C3, CHRNA7, MGMT, UTS2R, AARSD1, ALAS1, CERS1, ENPP3, PARP1, ACMSD, STAT5B, STIM1, GUCY1B1, FDXR, IGF2, ADH1B, MC4R, RASSF1, RNF207, F10, FASN, GOT1, ASNSD1, NR1I3, MCEE, SLC28A3, MGLL, SCN5A, IKBKB, FARS2, GRIN2A, NFKBIE, TNNC1, G6PD, AHR, KCNIP2, SLC17A7, DUOX2, UTS2, AIFM1, PPAT, GRIN2D, GFER, IARS1, CPT2, AR, INS, ARX, TOP2A, GRIN1, AKR1C1, RNASE1, DCT, GLRA3, CKB, MTRR, EPRS1, GART, PADI1, KCNA3, HMBS, CETP, CYGB, ADCYAP1, KLKB1, CAD, PRKCA, DGKI, PAWR, FARSB, ANK3, PTDSS2, MAPK10, PPP3CA, HAS2, PADI6, ABCG2, TNNI3, BIRC5, GRM6, SLC36A3, SLC1A2, ODC1, ALDH4A1, PYCR3, TRDMT1, GPT2, PSPH, ADORA2A, EPHX2, CYP2B6, SUMO1, RBP3, ERBB3, SOX15, SEC14L4, CASP8, HMGCL, SMOX, CCL2, LRRK2, CYP2E1, DPYD, ASCL1, MRI1, CHRNA3, RNASE4, SLC6A13, SLC19A3, ENOPH1, AP3D1, NPEPPS, EGFR, GLS, EARS2, BCAT1, IL1B, CCND1, CTSD, E2F2, ALDH9A1, CYP1A1, PAX5, SELE, NFE2L2, ARG2, MTAP, ATP2A1, TACR2, PLAT, MPO, BACE1, RUNX1T1, MIP, SDSL, IL10, IFNG, NT5M, UHRF2, SLC19A2, ABCG1, YARS2, CYB5R3, ADRA1B, PRKACA, RELA, ADA, DIO1, AQP9, SLC11A1, GLRA2, SLC25A12, PISD, ACAT2, PCCA, POLA1, PPARA, SLC7A1, KCNC2, GHRL, PRODH, SLC25A20, MAGI2, RAF1, CACNA2D1, AMDHD1, NRXN3, GPR143, SOD1, DARS1, FARSA, KCND1, NCOA1, NQO2, GABRA1, APOB, PCOLCE, COLQ, RDH12, TOMM40L, ACAD8, SLC22A6, PTGER3, ITGAL, DRD3, ACACA, CYP3A4, TFAP2B, AMN, GLYAT, OXTR, SLC2A4, AVPR1A, MTOR, AIMP1, AASS, NUDT12, SMPD3, CAV1, FOSL1, DDO, KCNE5, CDH8, APRT, GSTP1, ALDH3B1, CHRM2, INSR, HCN3, OPRK1, GABRB3, OAZ1, HAAO, LIG4, GABBR1, GOT2, QPRT, EGLN1, ADSL, PIPOX, LARS1, PTDSS1, SHANK3, GUK1, RDH13, KDR, NR1I2, SOAT1, ACACB, SLC25A4, TNNT2, C3, SCGB1A1, KCNA4, GPT, EZR, SPARC, SPX, ADSS1, GSTM1, SELP, IL4I1, GAD1, ALAD, PTEN, AADAT, SERPINE1, TH, OXT, DRD5, CRACR2A, NKX2-1, DLD, VARS1, ACY1, ACAT1, TARS2, ABAT, F3, PHOX2B, ALDH3B2, CTPS1, ADH7, CNTNAP4, TOP1, XDH, NOS2, ARG1, BRCA1, HK2, SLC22A4, AKT1, CDK5R2, ASPA, DDAH1, SREBF1, LACTB, GJA1, CASP7, KCNA7, ADH1A, VEGFA, EIF6, GPR18, PSAT1, DGKG, PAX7, VDAC3, GABRA2, PAXBP1, ADRA2C, SEC14L2, SLC25A5, LDLR, CHRNB2, PTGS1, SLC7A10, ACY3, RETSAT, SORCS3, ATP1A1, HPRT1, CTNS, SHMT1, DCPH1, SLC7A2, PTGES, KCNMA1, USP7, RAPGEF2, KLF7, UROD, CXCL11, SDS, CHEK2, CD101, F12, ADH4, RDH11, CDO1, GLYATL3, ASNS, PHGDH, APOE, KYNU, GAD2, ACHE, CD36, CBS, TYR, GNMT, PECAM1, ADH1C, SLC6A5, MYC, CCR7, POLD1, PTPN1, AVP, KMO, KDM6B, SEC14L3, CD40LG, HTT, BCAT2, DLL1, ATIC, SLC6A2, GSTM2, SLPI, ALDH1A1, BHMT, ALDH3A1, DHRS4, KDM1A, RUNX2, GCAT, NLGN1, HTR2C, FOSL2, RIPK1, MOCOS, VDR, PCSK6, CMPK1, KCNK4, TPO, PADI3, NCBP2, PCMTD1, CHRNA2, RERE, ADK

Column: Datasheet5.csv--name; Datasheet5.csv--shared_name
Genes (520): MMP10, LEP, TH, SMPD4, PDE3A, GABRA1, IL1B, MTOR, ESR1, DLD, CNR1, ALAD, PCCA, CHRNA3, OCA2, NOS2, GPR143, ICAM1, OXTR, ASPA, MCCC1, MMP2, PTGS2, PAX7, TOP1, POLD1, FARSA, HLCS, PLAU, ADRA2A, IRF1, LYZ, TNFRSF1B, SOAT1, ADH1B, YARS2, ABCC2, CCR7, MYO5A, PLIN5, GAD1, SLC22A5, IGFBP3, CTCF, STX1A, PPARG, GCDH, UTS2, TYRP1, EDN1, SLC6A4, UCP2, PPAT, ADA, CBS, HPRT1, RASSF1, SLC25A20, BHMT2, SCN5A, ALDH5A1, ERBB3, DGKD, MIP, SCARB1, CRH, PLAT, ADORA3, CYP17A1, SEC14L2, ADRA1D, CASP8, SLC25A4, PPARD, AGXT, RNASE2, TERT, SLC19A3, MTTP, TNNI3K, TNNC1, ACOX1, CPT2, PCK1, CTNS, ASPH, AHSA1, ADSL, SLC6A2, MYBPC3, F3, PADI6, SPP1, IL10, DRD3, FBP1, SLC2A4, GATM, ALAS2, FADD, CXCL10, KCNH2, GLB1, SREBF1, GJA1, COL1A1, CDK5R1, MTR, MMAB, CRYZ, HSF1, CACNA1S, EPCAM, DPP4, MAPK10, AVPR2, ADRA1B, PCCB, AZIN1, HOGA1, TNNT3, PAH, ATP2A1, GLDC, FURIN, STAR, GSR, MMAA, NQO1, IKBKB, PDE5A, AVPR1A, STIM1, MAPK8, KLF7, HADHA, ITGAL, HIF1A, PSMG1, OPRM1, KCNQ1, TRDMT1, ATP1A1, DHFR, CYP2B6, ASRGL1, PTPN1, UHRF1, IMPDH1, SLC6A3, CYP1A1, GABBR1, APIP, CRP, ADRB1, MCL1, APOB, NAGS, PRLR, ODC1, IL2, MCCC2, AKR1B1, ARG1, VDAC1, BAD, DRD4, CASP9, SERPINE1, RUNX2, IFNG, PRKAB1, TP53, TNNI3, CCL2, CUBN, CASP1, THBD, ABCG2, NOS3, COL1A2, KCNA1, SLC22A4, CA2, CYP1A2, ATP1A2, HMGCL, DLST, ENPP1, OTC, OXT, HDAC2, TGFB1, HTR2B, TNFRSF1A, NRXN2, MMP3, IGF1, TLR4, CNR2, RB1, CD36, NRXN1, ADRA1A, SHMT2, CLDN4, RAF1, OSBPL8, CACNA2D1, PAX5, FOSL1, AP3D1, MTRR, KCND3, PHGDH, APRT, G6PD, NR1I3, SLC36A3, NARS2, KCNA3, LDLR, IVD, PTEN, ADH7, NFS1, MAOA, SUMO1, OPLAH, KHDRBS1, SELE, HELLS, NR3C1, ERBB2, SLC13A3, PPP2CA, APOE, UGT1A1, VKORC1, HMGCR, GHR, INSR, GAMT, LARS2, SLC25A13, MAGI2, IYD, PPP3CA, ISCU, IL1A, NOS1, CACNA1D, APOD, SLC11A1, MAOB, AIFM1, RUNX1T1, COMT, RELA, DLL1, AHR, FASLG, FDXR, ARPIN, LRAT, IL4, CHUK, PLG, FH, KCNMA1, GOT1, CPS1, FOSL2, PLB1, BRCA1, TNNT2, ADRA2B, SLC7A1, GPT, ABCC1, PPARA, ADRA2C, HSPB1, CYP2E1, ADRB2, MGLL, GABRA2, CACNA2D2, CETN2, KDM1A, HAP1, RBP1, TOP2A, POLB, GSTM1, RYR3, VDAC3, DHODH, BHMT, DPYD, MAD2L2, GSTP1, KDR, GAD2, RAB3A, ACADS, POLE, CHRM2, E2F2, CDKN2A, LIG4, MYLK2, MAPK1, TFAP2B, TNF, LCN2, DNMT1, MGMT, F10, TYR, F2, ACY1, ABCC4, AMDHD1, FOS, DRD2, TNNI2, ADORA2A, CYB5R3, CACNA1B, MAP2, GOT2, APOH, SPX, MGAM, KCNA5, ATP13A2, BBOX1, CHEK2, KCNK4, MOCS2, MC4R, CTNNB1, MYC, CASP3, AVP, FARS2, PON1, STAT1, ADH1C, NFKBIE, PECAM1, ADIPOQ, RASA1, CACNA1A, FCER1A, IARS2, CRAT, CCND1, FCER1G, ANKH, ACADM, PRKCD, PIK3CG, NPPA, KCNA2, CYP3A4, DGAT2, RDH5, ASL, CYP1B1, TARS2, KCNC3, DNM3, ITGB2, ALOX12, ADCYAP1, PKLR, SLC1A3, JUN, XDH, NOX5, VDR, STAT5B, DUOX2, CAV3, PRKDC, LRRK2, MMP1, CAV1, ACADSB, EGF, MOCS1, CTSD, DPYSL2, PLCB1, ACAD8, CPT1A, AKT1, CYP19A1, CKB, UROD, USP7, BCL2L1, POLG, SOD1, EPHX2, SCN10A, GJA5, COL3A1, ACP3, ABCA1, TRPV1, OPRK1, SLC19A2, DDAH1, SRD5A2, NFE2L2, GAA, IL6, TOMM40, FAH, NCF1, RDH12, CAT, KCND2, CASP7, PCMT1, VEGFA, DDAH2, ALB, MAP2K4, SOD2, ABCG1, GPX7, ICMT, DCT, RLBP1, PER2, PRKACA, EARS2, NR1I2, DNMT3A, DLG4, SLC1A5, PRKCA, GHRL, EGFR, OPRD1, DARS2, MMP9, CACNA1H, BCL2, SLPI, MET, CDKN1A, AUH, ALDH2, ASS1, SELP, E2F1, ADCY3, GPHN, TAT, C3, HTT, GLS, INS, FXN, BAX, ALAS1, CHRM1, ADORA2B, SCGB1A1, IGF2, CXCL8, PCSK6, DNMT3B, PTGS1, GRIN2B, UTS2R, FAS, AR, SHANK3, GPT2, MAPK3, ADORA1, BIRC5, PARP1, EGLN1, MPO, ACHE, PKD2, PCNA, CYP11A1, NFKBIA, PRKCB, NQO2, ANK3, GSS, TXNRD1, RDH13, RERE, CD40LG, TPO, VCAM1, AARS2, HRH2, NR3C2, GFER, ALDH9A1, TNNT1, MDM2, HTR2A, PISD, BAK1, SLC25A5, HMOX1, VARS2, ADH4

Column: Datasheet6.xlsx-PPI-name; Datasheet6.xlsx-PPI-shared_name
Genes (138): IRF1, CCND1, TNNI3, PCCB, PRKDC, OXTR, INS, USP7, HIF1A, ITGB2, NFS1, LIG4, CDKN1A, NFKBIA, CCL2, CHEK2, TNF, MTTP, NFKBIE, F2, CACNA1D, BCL2L1, RB1, IL6, CASP9, TNNC1, PTEN, IGFBP3, PLAU, ESR1, MTOR, APOB, CDKN2A, BAX, EGLN1, IL1B, CASP8, DNMT3B, TNNT2, VCAM1, APOE, HAP1, CASP1, HTT, AVPR1A, MDM2, BAD, AVPR2, MOCS2, KDM1A, FXN, NOS3, KDR, COL3A1, TP53, UTS2, STAT1, DLST, EGF, IGF1, E2F1, MCCC1, E2F2, RELA, CAV1, DNMT1, TNNT3, ERBB2, CPS1, IL1A, IGF2, POLE, ALB, MTR, ICAM1, FOSL1, CHUK, BRCA1, ADA, POLD1, FADD, IL4, FOS, MAP2K4, MYC, SLC6A3, ASS1, ERBB3, INSR, PECAM1, EGFR, TNFRSF1A, GRIN2B, PTPN1, PCCA, COL1A2, ITGAL, BCL2, MCCC2, JUN, OXT, TNNI2, F10, ASL, UHRF1, UTS2R, DRD2, CACNA2D1, THBD, DNMT3A, DLD, AVP, MAPK8, HDAC2, DLG4, PLAT, COL1A1, IKBKB, FAS, OTC, ISCU, TNFRSF1B, DPP4, BAK1, PARP1, FOSL2, PCNA, AKT1, CASP3, CXCL8, FASLG, MTRR, MOCS1, F3, SERPINE1, MCL1, CACNA1S, IL2
